Paper: PMC7366679
Gene lists read by software from the paper's tables and supplementary files (Rummagene). Names were converted to human gene symbols, whatever the organism studied; row order is not kept.

Column: 41467_2020_17387_MOESM4_ESM.xlsx-Figure_3-Unnamed_4
Genes (68): ANKRD28, ANKRD52, ARHGEF12, ARHGEF2, ASH2L, BIRC6, BLTP3A, CCDC138, CCDC88A, CXXC1, DCAF1, DDA1, DDB1, DDX27, DDX54, DST, EBNA1BP2, EIF4A1, ENTR1, EPHA2, FAM171A1, GTPBP4, GYS1, H2AX, KIDINS220, KIF3A, KIF3B, KIFAP3, KTN1, LRRC49, LTV1, MOV10, MRTFB, NUP107, NUP133, NUP160, NUP85, NUP98, OFD1, PATJ, PCM1, PES1, PHF5A, PHKB, PPP6C, PPP6R1, PPP6R2, PPP6R3, PRKAR1A, RASAL2, RBBP5, RBM28, RBM34, SEC16A, SEH1L, SETD1A, SLC4A7, SNTB2, SRPK1, STAU1, TP53, TP53BP1, UBR4, UBR5, UPF1, UTRN, VANGL1, XRN1

Column: 41467_2020_17387_MOESM4_ESM.xlsx-Figure_3-Unnamed_5
Genes (8): ARHGEF12, BIRC6, KTN1, PCM1, PPP6C, PRKAR1A, TP53, UBR5

Column: 41467_2020_17387_MOESM4_ESM.xlsx-Figure_3-Unnamed_6
Genes (60): ANKRD28, ANKRD52, ARHGEF2, ASH2L, BLTP3A, CCDC138, CCDC88A, CXXC1, DCAF1, DDA1, DDB1, DDX27, DDX54, DST, EBNA1BP2, EIF4A1, ENTR1, EPHA2, FAM171A1, GTPBP4, GYS1, H2AX, KIDINS220, KIF3A, KIF3B, KIFAP3, LRRC49, LTV1, MOV10, MRTFB, NUP107, NUP133, NUP160, NUP85, NUP98, OFD1, PATJ, PES1, PHF5A, PHKB, PPP6R1, PPP6R2, PPP6R3, RASAL2, RBBP5, RBM28, RBM34, SEC16A, SEH1L, SETD1A, SLC4A7, SNTB2, SRPK1, STAU1, TP53BP1, UBR4, UPF1, UTRN, VANGL1, XRN1

Column: 41467_2020_17387_MOESM4_ESM.xlsx-Figure_3-Unnamed_8
Genes (22): ACOT9, ALYREF, BCKDHA, BCKDHB, BCKDK, DCAF1, DDX28, FLII, HNRNPCL1, LIG3, MTREX, NOP53, PNMA2, RAD50, RPA1, RRP12, SEC16A, SUPT5H, TP53, UBR5, XPNPEP3, ZCCHC8

Column: 41467_2020_17387_MOESM4_ESM.xlsx-Figure_3-Unnamed_10
Genes (19): ACOT9, ALYREF, BCKDHA, BCKDHB, BCKDK, DCAF1, DDX28, FLII, HNRNPCL1, LIG3, MTREX, NOP53, PNMA2, RAD50, RPA1, RRP12, SEC16A, SUPT5H, XPNPEP3

Column: 41467_2020_17387_MOESM4_ESM.xlsx-Figure_3-Unnamed_12
Genes (47): ASPM, BCKDHA, BCKDK, COPS2, COPS3, COPS4, COPS5, COPS6, COPS7A, COPS7B, COPS8, CSTPP1, CUL4A, CUL4B, DCAF1, DDA1, DDB1, DDX50, DNAAF10, DPM1, FAR1, FKBP4, FKBP5, FKBP8, GCN1, GPS1, GTF3C1, GTF3C3, HADHB, HSP90AA1, HSP90AB1, IMMT, LRRC49, MRTFB, MSR1, MYO5A, NUP210, PFDN6, PIH1D1, PTGES3, RPAP3, SEC16A, SLC25A1, SLC25A10, SLC25A12, UBR4, URI1

Column: 41467_2020_17387_MOESM4_ESM.xlsx-Figure_3-Unnamed_14
Genes (43): ASPM, BCKDHA, BCKDK, COPS2, COPS3, COPS4, COPS5, COPS6, COPS7A, COPS7B, COPS8, CSTPP1, CUL4A, CUL4B, DDA1, DDB1, DDX50, DNAAF10, DPM1, FAR1, FKBP4, FKBP5, FKBP8, GCN1, GPS1, GTF3C1, GTF3C3, HADHB, IMMT, LRRC49, MRTFB, MSR1, NUP210, PFDN6, PIH1D1, PTGES3, RPAP3, SEC16A, SLC25A1, SLC25A10, SLC25A12, UBR4, URI1

Column: 41467_2020_17387_MOESM4_ESM.xlsx-Figure_3-Unnamed_16
Genes (66): ACBD5, ACSL3, AMBRA1, BCKDHA, BCKDHB, BLTP3A, BRWD1, COP1, COPS2, COPS3, COPS4, COPS5, COPS6, COPS7A, COPS7B, COPS8, CRBN, CSTPP1, CUL4A, CUL4B, DCAF1, DCAF10, DCAF11, DCAF12, DCAF15, DCAF16, DCAF17, DCAF4, DCAF5, DCAF6, DCAF8, DDA1, DDB1, DDB2, DET1, DHX33, DTL, EPB41L2, EPB41L3, ERCC8, EXOSC10, GPS1, HADHB, HNRNPCL1, KIF5A, KPNA3, LARS1, LETM1, LLGL2, LRRC49, MRTFB, PHIP, RRP12, SAP30BP, SEC16A, SGPL1, SH3GLB2, SH3KBP1, SLC25A1, SLC25A22, STAU1, TRPC4AP, UGT8, WDR6, WDTC1, YME1L1

Column: 41467_2020_17387_MOESM4_ESM.xlsx-Figure_3-Unnamed_18
Genes (63): ACBD5, AMBRA1, BCKDHA, BCKDHB, BLTP3A, BRWD1, COP1, COPS2, COPS3, COPS4, COPS5, COPS6, COPS7A, COPS7B, COPS8, CRBN, CSTPP1, CUL4A, CUL4B, DCAF1, DCAF10, DCAF11, DCAF12, DCAF15, DCAF16, DCAF17, DCAF4, DCAF5, DCAF6, DCAF8, DDA1, DET1, DHX33, DTL, EPB41L2, EPB41L3, ERCC8, EXOSC10, GPS1, HADHB, HNRNPCL1, KIF5A, KPNA3, LARS1, LETM1, LLGL2, LRRC49, MRTFB, PHIP, RRP12, SAP30BP, SEC16A, SGPL1, SH3GLB2, SH3KBP1, SLC25A1, SLC25A22, STAU1, TRPC4AP, UGT8, WDR6, WDTC1, YME1L1
